Paper: PMC10525714
Gene lists read by software from the paper's tables and supplementary files (Rummagene). Names were converted to human gene symbols, whatever the organism studied; row order is not kept.

Column: fimmu-14-1249958.nxml--Unnamed_0
Caption: gnomAD controls. All complement gene variants enriched in our patient population are shown in **Table 2**  Complement gene variants enriched in the patient population (N=109) compared to gnomAD non-cancer Finn population (N=10 816)Classical pathwayC1SC2C4BLectin pathwayFCN1MASP1Terminal pathwayC6C7C8AC9Regulators and receptorsCD55CD93CR1ITGAMVSIG4
Genes (14): C1S, C2, C4B, C6, C7, C8A, C9, CD55, CD93, CR1, FCN1, ITGAM, MASP1, VSIG4
